Paper: PMC8740122
Gene lists read by software from the paper's tables and supplementary files (Rummagene). Names were converted to human gene symbols, whatever the organism studied; row order is not kept.

Column: Table3.xlsx-Table_S3-Unnamed_11
Caption: Click here for additional data file
Genes (105): ABCA1 ABCC2 ABRA ADAM23 ADGRL4 AKAP19 AKR1B10 ALOXE3 ANGPTL4 ANKRD1 ANO2 APOLD1 ARID5B BAG3 BANP BCL6 BHLHE40 BMAL1 CA4 CCDC112 CCDC117 CCDC89 CCN1 CDKL2 CDKN1A CEBPB CHORDC1 COL14A1 COX7A1 DDO DNAJA1 DUSP1 EHD4 FANCD2 FEZ1 FGFBP1 FLNC FOS GALNT18 GCSH GDAP1 H2AC17 H2BC3 HBEGF HSP90AA1 HSPA4L HSPA8 HSPB1 HSPH1 IFFO1 IRF8 IRGQ KANK3 KCTD12 KERA KLHL40 LONRF3 LPIN1 LRRC30 MARCKS METTL18 MFSD2A MFSD8 MGARP MPV17 MRPS33 MSH4 MSMO1 MSTN MYH13 MYH4 MYL6B MYLK4 NFIL3 NR4A1 P4HA1 PAX3 PDILT PDK4 PPDPFL RGS2 S100A12 S100A8 S100A9 SESN3 SGK1 SH3RF2 SHISA2 SLC16A9 SLC38A4 SPOCK2 STAMBPL1 TLE1 TMEM150C TMEM160 TPD52 TPM2 TSC22D3 UBE2C UCHL1 UCN XIRP1 XPNPEP3 ZBTB16 ZNHIT2

Column: Table2.xlsx-Table_S2-Unnamed_17
Caption: Click here for additional data file
Genes (135): ABCC1 ACACB AKAP6 AKIRIN2 AMPD1 AMZ2 ANKRD10 ARID1B ART1 ASAH1 ATG10 ATOX1 CDK7 CEP44 CEP83 CLHC1 CLIP1 COG2 COG6 CSPP1 CTSK CUBN CYBRD1 DHX36 DPH6 DPP8 DST DTWD2 DYNC2LI1 ECE1 EDC3 EEF2K EHBP1 EIF3I ELOA EML1 ENOPH1 ENOSF1 EPS8 ESCO1 EXOC5 FAM53B FARS2 FBXL4 FHIP2A GGPS1 GIN1 HEATR5A HEATR5B INO80 ITGA10 ITGB5 JMJD1C JPH1 KBTBD2 KCTD3 KIDINS220 KTN1 LDB3 MAP3K9 MBOAT2 MED13L METTL3 MLIP MRPS35 MRS2 MRTFA MSH4 MTR MYH7 MYPN NAPEPLD NDUFAF1 NEB NEDD4L NPLOC4 NVL ODR4 OXCT1 PCGF6 PCM1 PCMTD1 PI4KA PIAS2 PMS2 PPP2R3A PPP2R5A PRKAR1A PTPN1 PUM1 RABGGTB RALGAPA2 RANBP2 RETREG3 RNF34 ROCK1 RPP40 RPS6KA3 RYR1 SAFB SCFD2 SEC23IP SENP1 SFMBT2 SLC15A4 SLC25A30 SLC9D1 SOS2 SPATS2 SSH2 SULT1C4 SYDE2 TBCEL TC2N TMEM38A TMEM41A TP63 TPR TTC17 TTC3 TUBGCP3 UBR4 UBXN7 VEZT VPS13A VPS29 VPS36 VRK2 WDR37 WDR41 WIPI1 XPO4 ZC3H13 ZYG11B ZYX

Column: fgene-12-777232.nxml--Gene_Name
Caption: 10 down-regulated proteins in the muscle tissues of SCWrabs compared to ZIKArabs (Figure 3D; **Table 3**)  Differentially expressed proteins in the longissimus muscle tissues of SCWrabs and ZIKArabsAAMDCAKR1B10CTNNA1CYB5R1HSPD1LOC100348835LOC100354435NNTUSP36COPS4COPS7ADHRS7BGPX1H2AFVHSPB1LOC108175352LRRC20MYH13MYH7BMYH8PPP2R2APSMB1PSMC5SHMT1TMEM38AYWHAG
Genes (11): DNAJA1 H2AC17 H2BC3 HSP90AA1 HSPA4L HSPA8 HSPH1 MYH13 MYH4 MYL6B MYLK4

Column: fgene-12-777232.nxml--Gene
Genes (13): ABCA1 ADAM23 ANO2 CDKL2 DUSP1 GDAP1 IFFO1 MFSD8 MYH13 MYH4 NR4A1 PAX3 SH3RF2

Column: fgene-12-777232.nxml--Gene_name
Genes (23): AAMDC AKR1B10 COPS4 COPS7A CTNNA1 CYB5R1 DHRS7B GPX1 H2AZ2 HSPB1 HSPD1 LRRC20 MYH13 MYH7B MYH8 NNT PPP2R2A PSMB1 PSMC5 SHMT1 TMEM38A USP36 YWHAG

Column: Table1.xlsx-Table_S1-Unnamed_23
Caption: Click here for additional data file
Genes (1484): AAGAB AASS ABCA1 ABCA5 ABCA8 ABCB10 ABCB9 ABCC1 ABCC2 ABCC9 ABCG2 ABHD10 ABL1 ABL2 ABLIM1 ACACA ACACB ACAD10 ACADM ACBD3 ACOX1 ACSM1 ACSS2 ACTN4 ACTR8 ACVR1 ACVR2A ADAM10 ADAM9 ADCY10 ADCY2 ADIPOR2 ADPRH ADSL AFAP1L1 AFF1 AFG2B AFTPH AGBL3 AGL AGTPBP1 AHCTF1 AHCYL2 AKAP13 AKAP6 AKAP9 AKIRIN2 AKR1A1 AKT3 ALDH6A1 ALKBH3 ALKBH8 ALPK2 ALS2 AMBRA1 AMFR AMMECR1L AMN1 AMOT AMOTL1 AMPD1 AMZ2 ANK2 ANK3 ANKFY1 ANKIB1 ANKMY2 ANKRD10 ANKRD12 ANKRD13A ANKRD46 ANO10 ANO5 ANO6 AOC2 AP1G1 AP2A1 AP3B1 APAF1 APBB2 APC APLF APLP2 APP APPL1 AQP4 AREL1 ARFGEF1 ARFGEF2 ARFIP1 ARHGAP10 ARHGAP12 ARHGAP20 ARHGAP26 ARHGAP35 ARHGAP5 ARHGEF12 ARID1A ARID1B ARID2 ARID4B ARIH1 ARL5B ARMC8 ARMH3 ARNT ARPP21 ART1 ASAH1 ASB14 ASCC3 ASH1L ATAD2B ATF7IP ATG10 ATG16L1 ATG4B ATG5 ATL3 ATM ATOSA ATOX1 ATP11B ATP13A3 ATP2A1 ATP6V1A ATP6V1C1 ATP9B ATR ATRNL1 ATRX ATXN2 ATXN3L B3GALNT2 B4GALT5 BANP BAZ1A BAZ2B BBS7 BBS9 BCLAF1 BCO2 BDP1 BICRAL BIRC6 BLTP1 BLTP3A BLTP3B BMPR2 BNC2 BNIP1 BORA BPNT2 BPTF BRAF BRPF3 BRWD1 BTAF1 BTBD10 BTRC BZW2 C3orf38 C9orf85 CAAP1 CACHD1 CACNA2D1 CACYBP CAMSAP2 CAP2 CAPRIN1 CAPZA2 CARD6 CASD1 CBL CBLB CBR4 CC2D1B CC2D2A CCDC112 CCDC117 CCDC125 CCDC43 CCDC47 CCDC6 CCDC66 CCDC82 CCDC91 CCNDBP1 CCNK CCPG1 CCT2 CCT3 CCT8 CD2AP CD36 CDC123 CDC23 CDC27 CDC42BPA CDK17 CDK7 CDK8 CDKAL1 CECR2 CELF1 CELF2 CENPC CEP170 CEP192 CEP250 CEP295 CEP350 CEP44 CEP78 CEP83 CEP85L CEP95 CFAP57 CFAP97 CFDP1 CFLAR CGRRF1 CHAF1B CHD1L CHD2 CHD9 CHP1 CLASP1 CLASP2 CLCN1 CLHC1 CLIP1 CLK4 CLOCK CLTCL1 CNIH4 CNOT1 CNOT11 CNOT2 CNOT6 CNOT6L CNTN6 CNTRL COG2 COG5 COG6 COG7 COMT COP1 COPA COPB1 COPS4 COQ9 CPD CPEB3 CPSF6 CREB1 CREB3L2 CREBBP CREBRF CREM CRIM1 CRK CRKL CRYZL1 CSDE1 CSNK2A1 CSPP1 CTNNA1 CTNND1 CTSK CUBN CUL1 CUL2 CUL3 CUL5 CUTC CWF19L1 CYB5D2 CYBRD1 CYLD DAAM1 DARS2 DBNL DCAF10 DCAF12 DCAF17 DCAF6 DCAF7 DCBLD2 DCHS2 DCN DCP2 DCTN4 DDX1 DDX10 DDX46 DDX5 DDX50 DELE1 DENND2C DENND4A DENND4C DENND5B DEPTOR DGKD DGKH DHX36 DIABLO DIMT1 DLG1 DMTF1 DMXL1 DNAJB12 DNAJC1 DNAJC13 DNAJC16 DNAJC21 DNAJC27 DNAJC5 DNAJC7 DNM2 DNMBP DNTTIP2 DOCK1 DOCK4 DOK5 DOP1A DPF2 DPH6 DPH7 DPP8 DPY19L4 DROSHA DST DTNA DTNB DTWD1 DTWD2 DUSP12 DUSP16 DYNC2H1 DYNC2LI1 DYRK1A DYSF DZIP3 EAPP EBAG9 ECD ECE1 ECHDC3 ECPAS EDC3 EDEM1 EDRF1 EEA1 EEF2K EEPD1 EFL1 EFR3A EGF EHBP1 EIF2AK4 EIF2B3 EIF2B5 EIF2S1 EIF3I EIF4B EIF4G3 EIF4H EIF5B ELF2 ELK1 ELK4 ELOA ELP1 EML1 EML4 EMSY ENOPH1 ENOSF1 ENOX2 EP300 EPB41 EPB41L2 EPG5 EPHA8 EPN2 EPRS1 EPS15 EPS8 ERBIN ERC1 ERCC6 ERI3 ERLIN1 ERMARD ERP44 ESCO1 ESF1 ESR1 ESYT2 ETAA1 ETV3 EVI5 EXOC1 EXOC3 EXOC5 EXOC6 EXOSC10 EYA3 F8 FAM114A2 FAM120A FAM120B FAM124B FAM135A FAM13A FAM13B FAM149B1 FAM193A FAM20B FAM53B FAM91A1 FANCD2 FARS2 FARSB FBP2 FBXL3 FBXL4 FBXO28 FBXO33 FBXO42 FBXW11 FBXW4 FCHSD2 FDFT1 FERRY3 FEZ2 FGD6 FGFR1OP2 FHIP1A FHIP2A FKBP14 FKBP5 FKBP9 FKTN FLT1 FMNL2 FNDC3A FNIP1 FOCAD FOXJ2 FOXJ3 FOXK2 FOXN2 FOXP1 FREM2 FRG1 FRY FSD2 FUBP1 FUCA1 FUT8 FXN FXR2 FYCO1 FYTTD1 GAB1 GABPB1 GADL1 GAN GANC GAPVD1 GARRE1 GASK1B GATAD2B GBF1 GCN1 GDAP2 GEMIN2 GEMIN5 GFOD2 GGCX GGPS1 GIGYF2 GIN1 GKAP1 GLCCI1 GLG1 GLRX2 GLRX5 GLS GNAI1 GNB4 GNPDA2 GOLGA1 GOLGA4 GOLM2 GOLPH3 GORASP2 GPALPP1 GPATCH2L GPBP1 GPBP1L1 GPCPD1 GPD2 GPHN GPR107 GPR137C GPRC5C GRAMD4 GRSF1 GRTP1 GSAP GSK3B GSR GSTK1 GTF2A1 GTF3C3 GTPBP10 GUF1 GXYLT1 GYS1 HACD2 HAPSTR1 HAUS6 HBP1 HCCS HDAC2 HDHD2 HDLBP HEATR5A HEATR5B HEATR6 HECTD1 HECTD2 HECTD4 HELB HELQ HELZ HEMK2 HERC1 HERC2 HERC4 HIBADH HIPK1 HIPK3 HMBOX1 HMCES HMGCR HNRNPLL HNRNPUL1 HOMER1 HOOK3 HP1BP3 HPS4 HPS5 HSF2 HSPG2 HTT HUWE1 HYCC1 IARS1 IARS2 IDH2 IDH3G IFNGR1 IFT122 IFT140 IFT25 IFT56 ILRUN IMMP1L IMMT INO80 INPP5F INSR INTS14 INTS2 INTS4 INTS6 INTS6L INVS IQGAP1 IRAK4 IST1 ITCH ITFG1 ITGA10 ITGB5 ITGB8 ITPR1 ITSN2 JAK2 JMJD1C JPH1 KANSL1 KANSL1L KANSL3 KATNA1 KATNAL1 KBTBD12 KBTBD2 KCMF1 KCNMB3 KCTD10 KCTD3 KDM1A KDM1B KDM2A KDM3A KDM3B KDM4C KDM5A KDM5C KDM7A KEAP1 KIAA0232 KIAA0586 KIAA0753 KIDINS220 KIF21A KIF5B KIFAP3 KIN KIZ KLHDC1 KLHL2 KLHL24 KLHL27 KLHL3 KLHL8 KMT2A KMT2C KMT2E KMT5B KPNA5 KRIT1 KTN1 LAMP1 LAPTM4B LARP1 LARP1B LATS1 LATS2 LCA5 LCORL LDB3 LGALS8 LIFR LIMS1 LIPA LIPJ LMBRD2 LNPK LONP2 LPIN1 LRCH1 LRCH3 LRIG3 LRP6 LRRC28 LRRC39 LRRFIP2 LRRK2 LSMEM1 LTAP1 LYST MACF1 MACO1 MAGOH MAP2K1 MAP3K1 MAP3K13 MAP3K2 MAP3K20 MAP3K21 MAP3K9 MAP4 MAP7D1 MAPK14 MAPK6 MAPK8 MAPKAP1 MAPKAPK2 MARCHF5 MARCHF6 MARK3 MBNL1 MBNL2 MBOAT2 MCCC1 MCM3AP MCU MDM4 MDN1 MED13 MED13L MED24 MED6 METTL16 METTL3 METTL4 METTL9 MFN2 MFSD11 MFSD8 MGA MGAT4A MGRN1 MIA3 MIB1 MICU1 MICU3 MIGA1 MIOS MIS18BP1 MLH1 MLIP MLLT10 MMADHC MMP15 MMP28 MNAT1 MNDA MON2 MORC3 MPDZ MPHOSPH8 MPP7 MROH8 MRPL27 MRPS22 MRPS35 MRS2 MRTFA MSANTD3-TMEFF1 MSH4 MSRB3 MTARC1 MTARC2 MTCL1 MTDH MTIF2 MTM1 MTMR1 MTMR3 MTMR6 MTO1 MTR MTRES1 MTUS1 MYCBP2 MYH7 MYL12B MYO18A MYO18B MYO1E MYO6 MYOM1 MYOT MYPN N4BP1 NAA15 NAA25 NAA35 NAA50 NADK2 NAP1L4 NAPEPLD NARF NBEA NBN NBR1 NCBP1 NCKAP1 NCOA1 NCOA2 NCOA5 NCOA6 NCOR1 NDEL1 NDFIP1 NDFIP2 NDUFA10 NDUFAF1 NDUFS4 NEB NECTIN3 NECTIN4 NEDD4L NEK1 NEK7 NEK9 NEMF NETO2 NEURL1 NEXN NF1 NF2 NFAT5 NFATC3 NGLY1 NIPBL NKIRAS1 NLN NMD3 NMT1 NNT NOC3L NOL9 NOP58 NOP9 NPAT NPEPPS NPFFR1 NPLOC4 NPNT NPRL3 NR1D2 NR2C2 NR3C2 NRAP NRDC NRF1 NSD1 NSD2 NSD3 NSUN2 NSUN4 NT5DC3 NUCKS1 NUDT3 NUP153 NUP188 NUP205 NUP98 NVL NXN OAT OCIAD1 ODR4 OGDH ORC2 ORC4 OSBP OSBPL11 OSBPL2 OSBPL9 OSMR OTUD3 OTUD7B OTULIN OXCT1 OXR1 PACC1 PAIP2 PAIP2B PAK2 PALS1 PAN3 PANK1 PAPOLA PARD3 PARP4 PATL1 PBRM1 PCCA PCF11 PCGF6 PCM1 PCMTD1 PCMTD2 PCNT PCNX1 PDCD10 PDCD4 PDCD7 PDCL3 PDE4D PDE8A PDGFRB PDGFRL PDLIM3 PDS5B PEX2 PFKFB1 PGGT1B PGM2 PGM2L1 PHF10 PHF3 PHF7 PHIP PHKA1 PHKB PHTF1 PI4KA PIAS1 PIAS2 PIGN PIGX PIK3C2A PIK3C2B PIK3C3 PIK3CA PITRM1 PKN2 PKNOX2 PLA2G4F PLA2G6 PLAA PLCL2 PLEKHA1 PLEKHF2 PLEKHH2 PLEKHM1 PLEKHM3 PM20D2 PMPCB PMS2 PNISR PNKD PNN PNPLA8 POC1B POGZ POLA1 POLH POLR3A POLR3C POPDC2 PPFIBP1 PPHLN1 PPIG PPM1B PPM1D PPM1E PPM1K PPP1R12A PPP1R12B PPP1R13B PPP1R21 PPP1R8 PPP2R2A PPP2R3A PPP2R5A PPP3CB PPP3CC PPP4R3A PPWD1 PRCP PRDM4 PREPL PREX2 PRKAA1 PRKAA2 PRKAR1A PRKCA PRKCH PRKD3 PRMT3 PROSER2 PRPF3 PRPF39 PRPF8 PRRC2B PRRC2C PRRX1 PSAP PSD3 PSEN1 PSKH1 PSMB1 PSMC6 PSMD1 PSMD11 PSMD3 PSME3IP1 PSPC1 PTAR1 PTBP2 PTEN PTER PTK2 PTP4A2 PTPDC1 PTPN1 PTPN11 PTPN14 PTPN4 PTPN9 PTPRA PTPRG PTPRM PUM1 PWP1 PXK PYGM QRICH1 QSER1 QTMAN R3HDM1 RAB11A RAB14 RAB23 RAB31 RAB3GAP1 RAB3GAP2 RABEP1 RABGAP1 RABGGTB RACK1 RAD23B RAD50 RAD54L2 RALGAPA1 RALGAPA2 RALGAPB RANBP2 RANBP9 RAP1A RAP1GAP2 RAPGEF2 RASA2 RASSF1 RAVER2 RB1 RB1CC1 RBBP5 RBL2 RBM20 RBM33 RBMS1 RC3H1 RC3H2 RCOR3 RCSD1 RDX REL RERE RETREG3 REV1 REV3L RFX7 RHOBTB3 RHOT1 RIC1 RIC8B RICTOR RIMOC1 RIOX2 RIPK1 RMDN1 RMND1 RMND5A RNF10 RNF103 RNF115 RNF13 RNF138 RNF149 RNF150 RNF169 RNF170 RNF19A RNF214 RNF34 RNGTT RNPC3 ROCK1 ROCK2 RPAP1 RPL14 RPP40 RPRD2 RPS6KA3 RPS6KA5 RRAGC RRAGD RRAS2 RSBN1L RSF1 RSRC2 RTN4 RTN4IP1 RTTN RUNX1T1 RUSC2 RWDD1 RYK RYR1 SAE1 SAFB SAMD4A SAMD8 SAMM50 SAR1B SASS6 SATB1 SBNO1 SCAF11 SCAF8 SCARB2 SCCPDH SCFD2 SCUBE2 SCYL2 SEC23IP SEC24A SEC24B SEC31A SEC31B SEC63 SECISBP2 SECISBP2L SEL1L3 SEMA4B SENP1 SENP6 SENP7 SERINC5 SESN3 SETBP1 SETD5 SETDB1 SETX SF3B3 SFMBT2 SFSWAP SGTB SH3GLB1 SH3RF1 SH3RF2 SHLD2 SHOC2 SHPRH SIDT2 SIK3 SIPA1L3 SIRT5 SKAP2 SLAIN2 SLC12A2 SLC15A4 SLC16A10 SLC20A2 SLC25A17 SLC25A27 SLC25A30 SLC30A7 SLC30A9 SLC35F5 SLC46A3 SLC4A4 SLC71A1 SLC7A2 SLC8A3 SLC9A2 SLC9A6 SLC9D1 SLCO5A1 SLF1 SLK SLMAP SMAD1 SMAD2 SMAD4 SMAD5 SMARCA2 SMC3 SMC6 SMCHD1 SMG1 SMG7 SMURF2 SMYD1 SNAP47 SND1 SNRK SNRPA1 SNTB2 SNW1 SNX1 SNX13 SNX14 SNX2 SNX27 SOS2 SOX6 SP3 SPAG9 SPATA7 SPATS2 SPG7 SPIDR SPOPL SPPL2A SPPL3 SPRYD7 SREK1 SRSF9 SSH1 SSH2 SSX2IP ST3GAL6 ST6GALNAC6 STAG1 STAG2 STARD9 STAT5B STAU1 STAU2 STK3 STK38L STK40 STON2 STRN3 STT3B STXBP4 STXBP5 SULT1C4 SUMF1 SUPV3L1 SWT1 SYDE2 SYNC SYNE1 SYNE2 SYNJ1 SYNJ2 SYNRG SYTL2 TAB3 TADA2A TAF1A TAF2 TAF3 TAMM41 TANK TAOK1 TAP1 TARBP1 TARS3 TASOR TASOR2 TBC1D13 TBC1D14 TBC1D15 TBC1D23 TBC1D4 TBCCD1 TBCEL TBK1 TBP TC2N TCEA3 TCF25 TCTN1 TECPR2 TENT2 TET1 TEX10 TEX14 TEX2 TFCP2 TFRC TGFBR1 TGFBR2 TGFBRAP1 THOC2 THSD1 TIA1 TLE4 TLN2 TM9SF2 TMBIM6 TMCC1 TMED5 TMEM128 TMEM135 TMEM170B TMEM183A TMEM209 TMEM245 TMEM248 TMEM258 TMEM33 TMEM38A TMEM41A TMEM62 TMEM87A TMEM94 TMF1 TNFRSF19 TNFRSF1A TNPO3 TOP2B TOP3A TOR1AIP2 TP53BP2 TP63 TPM1 TPP2 TPR TPX2 TRAPPC8 TRDN TRIM23 TRIM26 TRIM27 TRIM33 TRIM54 TRIM55 TRIO TRIP11 TRIP12 TRPC1 TRPC4AP TRPM7 TSC22D3 TSFM TSG101 TSLIG2 TSLIG3B TTC17 TTC28 TTC3 TTC5 TTL TUBE1 TUBGCP3 TUBGCP4 TULP4 TUT4 TXNDC11 UAP1 UBA2 UBAC2 UBAP2 UBE2K UBE3B UBE3C UBE3D UBP1 UBQLN1 UBQLN4 UBR1 UBR2 UBR3 UBR4 UBR5 UBTD1 UBXN2B UBXN4 UBXN7 ULK2 UNC119B UPF2 UPF3A URI1 USO1 USP10 USP13 USP24 USP25 USP28 USP3 USP32 USP34 USP37 USP4 USP47 USP48 USP53 USP54 USP7 USP8 USP9X UTP11 UTP23 UTRN VAC14 VAPA VCL VDAC3 VEZT VPS13A VPS13B VPS13C VPS13D VPS26C VPS29 VPS36 VPS37A VPS45 VPS54 VRK2 VSIG10 VTA1 VWA8 WASHC4 WDR11 WDR20 WDR26 WDR33 WDR36 WDR37 WDR41 WDR43 WDR47 WDR7 WIPI1 WIPI2 WNK1 WNT5B WRN WSB1 WWP1 WWP2 XIRP2 XPNPEP3 XPO1 XPO4 XPO7 XPR1 XRN1 YAF2 YARS2 YEATS2 YIPF5 YTHDC1 YTHDC2 ZBTB20 ZC3H12C ZC3H13 ZC3H6 ZC3H7A ZC3HC1 ZCCHC2 ZCCHC4 ZDHHC17 ZEB1 ZFAND6 ZFC3H1 ZFP90 ZFR ZFYVE1 ZFYVE16 ZFYVE26 ZFYVE27 ZFYVE9 ZHX1 ZMAT3 ZMYM2 ZMYM4 ZMYM5 ZMYND11 ZNF10 ZNF106 ZNF143 ZNF207 ZNF236 ZNF276 ZNF277 ZNF282 ZNF292 ZNF333 ZNF341 ZNF410 ZNF451 ZNF532 ZNF609 ZNF623 ZNF638 ZNF704 ZPBP ZRANB1 ZUP1 ZYG11B ZYX ZZEF1 ZZZ3
